Paper: PMC8855586
Gene lists read by software from the paper's tables and supplementary files (Rummagene). Names were converted to human gene symbols, whatever the organism studied; row order is not kept.

Column: 12885_2022_9249_MOESM9_ESM.xlsx-Sheet1-Unnamed_1
Caption: We then analyzed data from TCGA to determine whether any **S1**  Additional file 9: Table S1. Relationship between mRNA, copy number variations, and mutations in S100 family members
Genes (18): CABP1, S100A1, S100A10, S100A11, S100A12, S100A13, S100A14, S100A16, S100A2, S100A3, S100A4, S100A5, S100A6, S100A7, S100A8, S100A9, S100B, S100P

Column: 12885_2022_Article_9249.nxml--Assay
Caption: A FLAG-tagged S**1**  Primer sequences for functional analysis of S100 gene family members used in this studyRT-PCR (mRNA)S100A2S100A3S100A4S100A5S100A6S100A7S100A8S100A9S100A10S100A11S100A12S100A13S100BCALB3(S100G)S100PFLAG-tagged cDNAshRNA
Genes (14): S100A10, S100A11, S100A12, S100A13, S100A2, S100A3, S100A4, S100A5, S100A6, S100A7, S100A8, S100A9, S100B, S100P
